Paper: PMC8187391
Gene lists read by software from the paper's tables and supplementary files (Rummagene). Names were converted to human gene symbols, whatever the organism studied; row order is not kept.

Column: 41431_2020_Article_788.nxml--Syndrome
Genes (7): EFNB1 ERF FGFR2 IFT122 IL11RA TCF12 TWIST1

Column: 41431_2020_Article_788.nxml--Gene
Genes (6): AHDC1 ASXL3 CHD7 EHMT1 KAT6B NFIX

Column: 41431_2020_788_MOESM1_ESM.xls-Custom-designed_HTS_panel-Gene
Caption: study was approved by the Norwegian Regional Committees for Medical and Health Research Ethics (REK_20**1**)  Custom-designed panel
Genes (72): ALPL ALX3 ALX4 ASXL1 ATR BMP4 BPNT2 CCBE1 CCNQ CDC45 CEP120 COLEC11 CTSK CYP26B1 DPH1 EFNA4 EFNB1 ERF ESCO2 FAM20C FBN1 FGFR1 FGFR2 FGFR3 FREM1 GLI3 GNAS GPC3 GTF2E2 HNRNPK HUWE1 IDS IDUA IFT122 IFT140 IFT43 IHH IL11RA IRX5 JAG1 KAT6A KMT2D KRAS LMX1B LRP5 MASP1 MEGF8 MSX2 MYH3 P4HB PHEX POR RAB23 RECQL4 RSPRY1 RUNX2 SCARF2 SH3PXD2B SKI SMO SON SPECC1L STAT3 TCF12 TGFBR1 TGFBR2 TMCO1 TWIST1 WDR19 WDR35 ZEB2 ZIC1
